Paper: PMC8199046
Source: Rummagene, which extracts columns of genes from supplementary tables. Genes are given as human symbols even where the study used another organism, and not in the table's order.

Column: ijms-22-05836.nxml--Unnamed_0
Caption: angiogenesis were selected for ELISA. Because of the different biological sources and production processes (**Table 1**)  The total protein content and concentrations of selected bioactive factors within native, unconcentrated platelet lysate (PL), hypoxia-conditioned medium (HCM) and adipose tissue extract (ATE) as used for this study and reported previously [19] (nd: not detectable)total protein contentIGFBP-1angiogeninTIMP-1CXCL1PDGFVEGFIL-6
Genes (6): TIMP1 CXCL1 IL6 VEGFA ANG IGFBP1
